Paper: PMC9087352
Source: Rummagene, which extracts columns of genes from supplementary tables. Genes are given as human symbols even where the study used another organism, and not in the table's order.

Column: Table5.DOCX-0-Accession
Caption: Click here for additional data file
Genes (135): ADARB1, ADNP, ADRM1, AFF4, AGAP3, AGFG1, AGO2, AHCTF1, AIMP2, ALCAM, AMPD2, APOB, AQR, BBX, BCL6, CAV1, CCAR1, CCN1, CCN2, CD55, CD59, CDC27, CHD1, CIZ1, CNN1, CNN3, CNTN1, CPSF3, CRTAP, CUL1, DDX56, DHCR7, DIDO1, DIP2B, DKC1, DMD, DSE, EBNA1BP2, EIF3J, EMC8, EPS15, FBN2, FKBP5, FLOT1, FZD6, GNL3, GPC4, GPNMB, GPRC5A, GSTP1, HIP1, HM13, INTS7, ITM2B, ITSN1, KIF2A, KRI1, LETM1, LOXL1, LPAR1, LTBP2, MAGT1, MAVS, MDGA1, MECP2, MOXD1, MRC2, MTA1, MYH2, NBN, NEMF, NFIA, NOLC1, NPC1, NSRP1, NUCKS1, NUMA1, NUP50, OBSL1, OGT, OTUD4, PARL, PARP9, PGK1, PHB1, PHB2, PHF5A, PLIN1, PLPP3, PLRG1, PNO1, PRPF19, PSMD2, RAB2A, RAB6A, RBM3, RFTN2, RFX1, RNPS1, SAFB2, SBDS, SF3A1, SF3B1, SF3B2, SFXN1, SLU7, SMAD2, SMC1A, SMC6, SNRPD2, SNRPD3, SPCS2, SPECC1, SPTLC2, SQOR, STK25, STOM, SYNJ1, TAOK1, THOC2, TMED2, TMED9, TOR4A, TOX4, TPR, TPRN, TRMT1L, VWA8, VWF, WDR59, ZBTB4, ZC3HC1, ZFHX3, ZMPSTE24, ZYX

Column: Table2.DOCX-0-Accession
Caption: Click here for additional data file
Genes (61): ABCD3, ACSL1, ACTN1, ADD1, ALG5, AP2A2, APOB, CAND1, CCN2, CD14, CD59, CD81, CNN2, CNN3, CNTN1, DBNL, DCN, DSG1, EPS15, EPS8, FBN1, FHL1, FHL2, FLNA, FLNB, GNAI3, GPC4, HIP1, HTRA1, ITM2B, ITSN1, KANK2, LAMC1, LDHA, LDHB, MFGE8, MYO6, MYOC, NEXN, NRP2, PALM2AKAP2, PARVA, PAWR, PGK1, PIP, PLEC, PLPP3, PPME1, PYGB, SART3, SCN2A, SNX9, SPAG1, SPTBN1, STOM, SYNJ1, SYNPO, TES, TIMP3, TNS3, ZYX

Column: fcell-10-886754.nxml--Accession
Caption: coiled-body phosphoprotein 1 were increased by ≥ 2 fold in Dex treated TM cells. **Table 3**  Proteins whose levels are changed by ≥ 2-fold in two or more nuclear fraction samples derived from human TM cells treated with Dex for 24 h, 5days, and 7 daysGPC4LTBP2PCD10ZYXNFMTPA
Genes (5): GPC4, LTBP2, NEFM, PLAT, ZYX
